Paper: PMC12190161
Gene lists read by software from the paper's tables and supplementary files (Rummagene). Names were converted to human gene symbols, whatever the organism studied; row order is not kept.

Column: bioengineering-12-00599.nxml-Table_1-Genes
Genes (8): BGLAP, COL1A1, COL2A1, GAPDH, OGN, RUNX2, SPP1, VEGFA
